Paper: PMC10073144
Gene lists read by software from the paper's tables and supplementary files (Rummagene). Names were converted to human gene symbols, whatever the organism studied; row order is not kept.

Column: 41467_2023_37269_MOESM4_ESM.xlsx-Figure_1D-Unnamed_0
Genes (538): A1BG, A2M, ABCA12, ABHD14B, ACE, ACTA1, ACTB, ADAM15, ADAMTSL2, ADAMTSL4, ADH1B, ADIPOQ, AFM, AGRN, AGT, AHNAK, AHSG, ALB, ALCAM, ALDH1A1, ALDOA, ALDOB, AMBP, AMY2A, ANG, ANGPTL3, ANGPTL6, ANK1, ANKRD13D, ANPEP, ANXA1, ANXA3, ANXA6, APCS, APMAP, APOA1, APOA2, APOA4, APOA5, APOB, APOC1, APOC2, APOC3, APOD, APOE, APOF, APOH, APOL1, APOM, AQR, ARHGDIA, ARHGDIB, ART3, ASGR2, ASL, ATP5F1A, ATP5PO, ATRN, AZGP1, B2M, B4GALT1, BASP1, BCHE, BLVRB, BMP1, BPGM, BPIFB1, BTD, C1QA, C1QB, C1QC, C1R, C1RL, C1S, C2, C3, C4BPA, C4BPB, C5, C6, C7, C8A, C8B, C8G, C9, CA1, CA2, CA3, CADM1, CALR, CAMP, CASP14, CAT, CCDC194, CCIN, CCL14, CCL16, CCN2, CCT4, CCT8, CD14, CD163, CD44, CD55, CD59, CD5L, CD93, CDH1, CDH5, CDHR2, CETP, CFB, CFD, CFH, CFHR1, CFHR2, CFHR4, CFHR5, CFI, CFL1, CFP, CGREF1, CHGA, CHI3L1, CHL1, CKM, CLEC3B, CLPS, CLTC, CLU, CNDP1, COL15A1, COL18A1, COL1A1, COL22A1, COL6A1, COL6A3, COLEC11, COMP, COTL1, CP, CPB2, CPN1, CPN2, CRELD1, CRHBP, CRISP3, CRP, CRTAC1, CSF1R, CST3, CST6, CSTB, CTBS, CTSB, CTSD, CTSG, DAG1, DBH, DBI, DCD, DDAH1, DKK3, DPEP2, DSC1, DSG2, ECM1, ECM2, EFEMP1, EIF5A, ELANE, EMILIN2, ENG, ENO1, ERAP1, EVPL, F10, F11, F12, F13A1, F13B, F2, F5, F7, F9, FABP1, FABP3, FABP4, FABP5, FAH, FASN, FBLN1, FBLN2, FBLN5, FBN1, FCAMR, FCGBP, FCGR3A, FCN2, FCN3, FCRL5, FETUB, FGA, FGB, FGFBP2, FGG, FGL1, FLG2, FLNA, FMN2, FN1, FSTL1, FSTL3, FUCA1, FUCA2, FZD1, GAPDH, GC, GGH, GJA9, GK, GKN1, GM2A, GMFG, GNPTG, GOLM1, GP1BA, GPI, GPLD1, GPT, GPX3, GRN, GSN, GSTO1, GSTP1, GUCA2A, H2AC1, H2AC20, H6PD, HABP2, HBB, HBD, HBG2, HEG1, HGFAC, HLA-A, HLA-B, HLA-C, HLA-G, HP, HPR, HPX, HRG, HRNR, HSP90AA1, HSP90B1, HSPA5, HSPA8, HSPD1, HSPG2, HTRA1, HYOU1, ICAM1, IDH1, IGFALS, IGFBP1, IGFBP2, IGFBP3, IGFBP4, IGFBP6, IGFBP7, IGLL1, IL6ST, ILF3, INHBC, INHBE, ITGB1, ITGB1BP1, ITIH1, ITIH2, ITIH3, ITIH4, JUP, KIF15, KLKB1, KNG1, KRT1, KRT10, KRT14, KRT2, KRT5, KRT6A, KRT7, KRT9, LAMB1, LAMC1, LAMP1, LAMP2, LAP3, LARP6, LASP1, LBP, LCAT, LCN2, LCP1, LDHA, LDHB, LGALS1, LGALS3, LGALS3BP, LILRA2, LILRA3, LMAN2, LOC102724971, LPA, LRG1, LRP1, LSR, LTA4H, LTBP1, LTBP2, LTF, LUM, LYVE1, LYZ, MAGED2, MAN1A1, MAN2A1, MASP1, MASP2, MB, MBL2, MCAM, MCM4, MINPP1, MMP2, MMP9, MMRN1, MMRN2, MNDA, MPO, MRC1, MSN, MST1, MTHFD1, MTIF2, MYH3, MYL1, MYL11, MYL3, MZB1, NCAM1, NHERF1, NID1, NINL, NME1, NOTCH3, NPC2, NRP1, NUCB1, OAF, OGN, OIT3, OLFM1, OMD, ORM1, ORM2, OSMR, PAPLN, PARK7, PCDHGC5, PCOLCE, PCSK9, PCYOX1, PDCD6, PDIA3, PEAR1, PEBP4, PEPD, PF4, PF4V1, PFN1, PGD, PGK1, PGLYRP2, PI16, PI3, PIGR, PKM, PLA2G2A, PLA2G7, PLEKHA4, PLG, PLTP, PLXDC2, POLD3, PON1, PON3, POSTN, PPBP, PPIA, PRAP1, PRDX2, PRDX6, PRELP, PRG2, PRG4, PRNP, PROC, PROCR, PROS1, PROZ, PRSS1, PRSS2, PRTN3, PSAP, PTGDS, PTPRF, PTPRG, PTPRJ, PTPRS, PTX3, PVR, PYCR1, PZP, QSOX1, RARRES2, RBP4, REG1A, REG1B, REG3A, RETN, RHOQ, RNASE1, RNASE4, ROBO4, RPS7, S100A11, S100A12, S100A7, S100A8, S100A9, SAA1, SAA2, SAA4, SBSN, SCGB1A1, SCGB3A1, SECTM1, SELL, SEMA3D, SEMG1, SERPINA1, SERPINA10, SERPINA11, SERPINA3, SERPINA4, SERPINA5, SERPINA6, SERPINA7, SERPINB1, SERPINC1, SERPIND1, SERPINF1, SERPINF2, SERPING1, SFTPB, SH3BGRL3, SHBG, SIRPB1, SLC25A6, SLURP1, SOD1, SOD2, SOD3, SP100, SPARC, SPARCL1, SPINK1, SPINK5, SPON2, SPP1, SPP2, SSC5D, SUN3, SUSD5, SVEP1, SYNE1, TAGLN, TALDO1, TCF7, TEX35, TF, TFPI, TFRC, TGFBI, TGOLN2, THBS1, THBS4, TIMP1, TIMP2, TKT, TLN1, TMEM198, TMSB4X, TNC, TNNC1, TNNI1, TNNT1, TNXB, TPI1, TPM4, TPT1, TTN, TTR, TUBA1B, TUBB4A, TXN, TXNDC5, UBA52, UBE2L3, UGP2, VASN, VCAM1, VCAN, VCL, VIM, VNN1, VSIG4, VTN, VWF, WDR1, WFDC2, YWHAE, YWHAG, YWHAZ, ZFYVE16, ZNF462

Column: 41467_2023_37269_MOESM4_ESM.xlsx-Figure_1G-Unnamed_0
Genes (94): ACTB, ADAMTSL2, AFM, AGT, ALB, ANG, ANGPTL6, APMAP, APOC1, C1S, C6, C7, C8A, C8B, C8G, C9, CCL14, CD14, CFD, CFHR5, COL6A1, COL6A3, COMP, CPN1, CPN2, CRP, CTSD, F11, F9, FCGBP, FCN3, FGA, FGB, FGG, FGL1, GC, GGH, GP1BA, GPLD1, GRN, HABP2, HBB, HBD, HGFAC, HSP90B1, HSPG2, IGFBP4, ITIH2, ITIH4, JCHAIN, LAMC1, LAMP2, LBP, LDHA, LGALS3BP, MAN1A1, MAN2A1, MMP2, NID1, NUCB1, OAF, ORM1, OSBPL1A, PCOLCE, PDIA3, PF4, PGLYRP2, PIGR, PRDX2, PSAP, RARRES2, RNASE1, RNASE4, SAA1, SAA2, SCGB3A1, SERPINA1, SERPINA3, SERPINF1, SERPINF2, SERPING1, SFTPB, SH3BGRL3, SHBG, SPARCL1, SPP1, SSC5D, TF, TFPI, TGFBI, TMSB4X, TXN, TYMP, YWHAZ

Column: 41467_2023_37269_MOESM4_ESM.xlsx-Figure_4H-Protein
Genes (113): ABCA1, ACTA1, ACTB, AGT, AHSG, ALB, ANXA1, APOA1, APOM, B2M, BARD1, C1QA, C1QB, C5, C8G, C9, CA1, CAT, CD14, CD163, CD59, CDC5L, CFB, CFI, CHL1, CRH, CRP, CRTAC1, CTSD, DBI, ECM1, EIF3G, ELANE, EML6, FCGBP, FCGR3A, FLNA, FRY, GAPDH, GPT2, GPX3, GSN, GSTO1, HBB, HBD, HPX, HRG, IGF2R, IGFALS, IGFBP2, IGFBP3, IGLL1, IGLL5, IL18BP, ITIH1, ITIH2, KCTD1, KDM5B, KLHL22, KLKB1, KNG1, LBP, LCN2, LILRA3, LRG1, LUM, MAN1A1, MARS1, MMP9, MMRN1, MRC1, NID1, NT5C3A, ORM1, ORM2, PGLYRP2, PI16, PIGR, PLG, PON1, PON3, PPBP, PPP1R3F, PRDX2, PRPF8, PVR, RCN1, REG1A, RNASE4, S100A8, S100A9, SAA1, SERPINA1, SERPINA3, SERPINC1, SHBG, SND1, SPARC, SPP2, TCEAL9, TF, TGFBI, THBS1, THBS4, TMSB4X, TRPV2, TTR, UROD, USP34, VCAM1, VWF, WDR1, YWHAZ

Column: 41467_2023_37269_MOESM4_ESM.xlsx-Supplementary_Dataset_3-Ensembl_Gene_ID
Genes (475): A1BG, A2M, ABHD14B, ACLY, ACTA1, ACTB, ADAM15, ADAMTSL2, ADAMTSL4, ADIPOQ, AFM, AHSG, ALB, ALDOA, ALDOB, ALKBH8, AMBP, AMY2A, ANG, ANGPTL6, ANKRD50, ANPEP, ANXA1, ANXA6, APCS, APMAP, APOA1, APOA2, APOA4, APOB, APOC1, APOC2, APOC3, APOC4, APOD, APOF, APOH, APOL1, ARHGDIA, ARHGDIB, ART3, ASGR2, ASL, ATP10D, ATP11A, ATP5F1A, ATRIP, ATRN, AZGP1, BASP1, BCHE, BPGM, BPIFB1, BTD, C1QA, C1QC, C1S, C3, C4BPA, C4BPB, C5, C6, C7, C8A, C8B, C8G, C9, CA1, CA2, CA3, CADM1, CALR, CAMP, CAND2, CASP14, CASP8, CAT, CCDC7, CCN2, CD14, CD163, CD44, CD55, CD59, CD5L, CD93, CD99, CDC37, CDH1, CDH5, CES5A, CETP, CFH, CFHR1, CFHR2, CFHR4, CFHR5, CFI, CFL1, CFP, CHI3L1, CHL1, CKM, CLCA1, CLEC3B, CLPS, CLU, COL15A1, COL18A1, COL6A1, COL6A3, COLEC11, COMP, COQ6, CP, CPB2, CPN1, CPN2, CRELD1, CRHBP, CRISP3, CRP, CSF1, CSF1R, CSNK2A2IP, CST3, CST6, CSTB, CTBS, CTNNB1, CTSB, CTSD, CWF19L1, DAG1, DBH, DBI, DCD, DDX39A, DKK3, DPEP2, DRP2, DSC1, DSG2, ECM1, ECM2, EFEMP1, EID2B, EMILIN2, ENG, ERAL1, ERAP1, ERVFRD-1, F10, F11, F12, F13A1, F13B, F2, F5, F7, F9, FABP3, FABP4, FAH, FAM3C, FAT4, FBLN1, FBLN2, FBLN5, FBN1, FCAMR, FCGR3A, FCN2, FCN3, FETUB, FGA, FGB, FGG, FGL1, FLG2, FN1, FSTL1, FSTL3, FUCA2, GAPDH, GARIN5B, GC, GGH, GLT1D1, GM2A, GMFG, GOLM1, GP1BA, GPI, GPLD1, GPT, GPX3, GRAMD1C, GRN, GSN, GSTO1, GUCA2A, H2AC1, HABP2, HAMP, HBB, HBD, HBG2, HEG1, HGFAC, HLA-B, HLA-C, HNRNPU, HP, HPR, HPS6, HPX, HRG, HRNR, HSP90AA1, HSP90B1, HSPA5, HSPA8, HSPD1, HSPG2, HTRA1, ICAM1, IGF1, IGF2, IGFALS, IGFBP1, IGFBP2, IGFBP3, IGFBP4, IGFBP6, IGFBP7, IGLL1, IL6ST, ILRUN, INHBC, ITGB1, ITIH1, ITIH2, ITIH3, ITIH4, JCHAIN, JUP, KIF26A, KLKB1, KNG1, KRT1, KRT10, KRT14, KRT2, KRT5, KRT9, LAMB1, LAMC1, LAMP2, LAP3, LARP4, LBP, LCAT, LCN2, LCP1, LDHB, LEAP2, LGALS3, LGALS3BP, LMAN2, LONP1, LRG1, LRP1, LRRC74B, LTBP1, LTBP2, LUM, LY75, LYVE1, LYZ, MAN1A1, MAN2A1, MASP1, MASP2, MB, MBL2, MCAM, MEF2A, MET, MINPP1, MMP2, MMRN1, MMRN2, MPO, MRC1, MSN, MYH3, MYL1, MYL11, MYL3, MZB1, NCAM1, NGDN, NID1, NOM1, NOP14, NOTCH3, NRP1, NT5C3A, NUCB1, NUP205, OAF, OIT3, OLFM1, OMD, ORM2, OSBPL1A, OSMR, PAPLN, PARK7, PARP16, PCOLCE, PCSK9, PCYOX1, PDCD6, PDIA3, PEAR1, PEBP4, PEPD, PF4, PF4V1, PFN1, PGAM1, PGD, PGK1, PGLYRP2, PI16, PI3, PIGR, PITPNM2, PKM, PLA2G2A, PLA2G7, PLCB3, PLG, PLTP, PLXDC2, POLR3D, PON1, PON3, POSTN, PPBP, PPIA, PPP1R9A, PRAP1, PRDX2, PRELP, PRG2, PRG4, PRLHR, PROC, PROCR, PROS1, PROZ, PRSS3, PSAP, PTGDS, PTPRF, PTPRJ, PTX3, PVR, PZP, QSOX1, RAF1, RANBP2, RARRES2, RAVER2, RBP4, REG1A, REG3A, RETN, REV1, RHEX, RHOQ, RNASE1, RNASE4, RPS7, S100A11, S100A12, S100A7, S100A8, S100A9, SAA1, SAA2, SAA4, SBSN, SCGB1A1, SCGB3A1, SECTM1, SELENOP, SELL, SERPINA1, SERPINA3, SERPINA4, SERPINA5, SERPINA7, SERPINB1, SERPINC1, SERPIND1, SERPINF1, SERPING1, SFTPB, SH3BGRL3, SHBG, SIRPB1, SLC4A3, SLURP1, SMARCAD1, SOD1, SOD3, SPARC, SPARCL1, SPINK1, SPINK5, SPP1, SPP2, SSC5D, STARD9, SVEP1, TAF4, TAGLN, TALDO1, TANGO6, TBC1D32, TCF7, TF, TFPI, TFRC, TGFBI, TGOLN2, THBS1, THBS4, TIMP1, TIMP2, TJAP1, TMEM198, TMEM200C, TMSB4X, TNC, TNNC1, TNNT1, TOM1L2, TPI1, TPT1, TTR, TUBA1B, TUBB2A, TXN, TXNDC5, TYMP, UGP2, VCAM1, VCAN, VCL, VMO1, VNN1, VSIG4, VTN, VWF, WDR70, WFDC2, YWHAG, YWHAZ, ZDHHC23, ZNF92

Column: 41467_2023_37269_MOESM4_ESM.xlsx-Supplementary_Dataset_3-Gene_Symbol
Genes (508): A1BG, A2M, ABHD14B, ACLY, ACTA1, ACTB, ADAM15, ADAMTSL2, ADAMTSL4, ADIPOQ, AFM, AGT, AHSG, ALB, ALDOA, ALDOB, ALKBH8, AMBP, AMY2A, ANG, ANGPTL6, ANKRD50, ANPEP, ANXA1, ANXA6, APCS, APMAP, APOA1, APOA2, APOA4, APOB, APOC1, APOC2, APOC3, APOC4, APOD, APOF, APOH, APOL1, APOM, ARHGDIA, ARHGDIB, ART3, ASGR2, ASL, ATP10D, ATP11A, ATP5F1A, ATRIP, ATRN, AZGP1, B2M, BASP1, BCHE, BPGM, BPIFB1, BTD, C1QA, C1QB, C1QC, C1R, C1RL, C1S, C2, C3, C4A, C4BPA, C4BPB, C5, C6, C7, C8A, C8B, C8G, C9, CA1, CA2, CA3, CADM1, CALR, CAMP, CAND2, CASP14, CASP8, CAT, CCDC7, CCL14, CCL18, CCN2, CD14, CD163, CD44, CD55, CD59, CD5L, CD93, CD99, CDC37, CDH1, CDH5, CES5A, CETP, CFB, CFD, CFH, CFHR1, CFHR2, CFHR4, CFHR5, CFI, CFL1, CFP, CHGA, CHI3L1, CHL1, CKM, CLCA1, CLEC3B, CLPS, CLU, COL15A1, COL18A1, COL6A1, COL6A3, COLEC11, COMP, COQ6, CP, CPB2, CPN1, CPN2, CRELD1, CRHBP, CRISP3, CRP, CSF1, CSF1R, CSNK2A2IP, CST3, CST6, CSTB, CTBS, CTNNB1, CTSB, CTSD, CWF19L1, DAG1, DBH, DBI, DCD, DDX39A, DKK3, DPEP2, DRP2, DSC1, DSG2, ECM1, ECM2, EFEMP1, EID2B, EIF5A, EMILIN2, ENG, ERAL1, ERAP1, ERVFRD-1, F10, F11, F12, F13A1, F13B, F2, F5, F7, F9, FABP3, FABP4, FAH, FAM3C, FAT4, FBLN1, FBLN2, FBLN5, FBN1, FCAMR, FCGBP, FCGR3A, FCN2, FCN3, FETUB, FGA, FGB, FGG, FGL1, FLG2, FN1, FSTL1, FSTL3, FUCA2, GAPDH, GARIN5B, GC, GGH, GLT1D1, GM2A, GMFG, GOLM1, GP1BA, GPI, GPLD1, GPT, GPX3, GRAMD1C, GRN, GSN, GSTO1, GUCA2A, H2AC1, HABP2, HAMP, HBB, HBD, HBG2, HEG1, HFE, HGFAC, HLA-B, HLA-C, HNRNPU, HP, HPR, HPS6, HPX, HRG, HRNR, HSP90AA1, HSP90B1, HSPA5, HSPA8, HSPD1, HSPG2, HTRA1, HYOU1, ICAM1, IGF1, IGF2, IGFALS, IGFBP1, IGFBP2, IGFBP3, IGFBP4, IGFBP6, IGFBP7, IGLL1, IL6ST, ILRUN, INHBC, ITGB1, ITIH1, ITIH2, ITIH3, ITIH4, JCHAIN, JUP, KIF26A, KLKB1, KNG1, KRT1, KRT10, KRT14, KRT2, KRT5, KRT9, LAMB1, LAMC1, LAMP2, LAP3, LARP4, LBP, LCAT, LCN2, LCP1, LDHA, LDHB, LEAP2, LGALS3, LGALS3BP, LILRA2, LILRA3, LMAN2, LOC102723407, LOC102724971, LONP1, LRG1, LRP1, LRRC74B, LTBP1, LTBP2, LUM, LY75, LYVE1, LYZ, MAN1A1, MAN2A1, MASP1, MASP2, MB, MBL2, MCAM, MEF2A, MET, MINPP1, MMP2, MMRN1, MMRN2, MPO, MRC1, MSN, MST1, MYH3, MYL1, MYL11, MYL3, MZB1, NCAM1, NGDN, NID1, NOM1, NOP14, NOTCH3, NRP1, NT5C3A, NUCB1, NUP205, OAF, OIT3, OLFM1, OMD, ORM1, ORM2, OSBPL1A, OSMR, PAPLN, PARK7, PARP16, PCOLCE, PCSK9, PCYOX1, PDCD6, PDIA3, PEAR1, PEBP4, PEPD, PF4, PF4V1, PFN1, PGAM1, PGD, PGK1, PGLYRP2, PI16, PI3, PIGR, PITPNM2, PKM, PLA2G2A, PLA2G7, PLCB3, PLG, PLTP, PLXDC2, POLR3D, PON1, PON3, POSTN, PPBP, PPIA, PPP1R9A, PRAP1, PRDX2, PRELP, PRG2, PRG4, PRLHR, PROC, PROCR, PROS1, PROZ, PRSS1, PRSS2, PRSS3, PRTN3, PSAP, PTGDS, PTPRF, PTPRJ, PTX3, PVR, PZP, QSOX1, RAF1, RANBP2, RARRES2, RAVER2, RBP4, REG1A, REG3A, RETN, REV1, RHEX, RHOQ, RNASE1, RNASE4, RPS7, S100A11, S100A12, S100A7, S100A8, S100A9, SAA1, SAA2, SAA4, SBSN, SCGB1A1, SCGB3A1, SECTM1, SELENOP, SELL, SERPINA1, SERPINA10, SERPINA3, SERPINA4, SERPINA5, SERPINA6, SERPINA7, SERPINB1, SERPINC1, SERPIND1, SERPINF1, SERPINF2, SERPING1, SFTPB, SH3BGRL3, SHBG, SIRPB1, SLC4A3, SLURP1, SMARCAD1, SOD1, SOD2, SOD3, SPARC, SPARCL1, SPINK1, SPINK5, SPP1, SPP2, SSC5D, STARD9, SVEP1, TAF4, TAGLN, TALDO1, TANGO6, TBC1D32, TCF7, TF, TFPI, TFRC, TGFBI, TGOLN2, THBS1, THBS4, TIMP1, TIMP2, TJAP1, TMEM198, TMEM200C, TMSB4X, TNC, TNFRSF14, TNNC1, TNNT1, TOM1L2, TPI1, TPT1, TTR, TUBA1B, TUBB2A, TXN, TXNDC5, TYMP, UGP2, VASN, VCAM1, VCAN, VCL, VMO1, VNN1, VSIG4, VTN, VWF, WDR70, WFDC2, YWHAG, YWHAZ, ZDHHC23, ZNF92

Column: 41467_2023_37269_MOESM4_ESM.xlsx-Supplementary_Dataset_4-Ensembl_Gene_ID
Genes (753): A1BG, A2M, AASDHPPT, ABCA1, ABCA12, ABCA8, ABCB9, ABCC2, ABI3BP, ACAA1, ACAT2, ACE, ACO1, ACTA1, ACTB, ACTBL2, ACTN1, ACTR10, ACTR2, ACTR3B, ACY1, ADA2, ADARB1, ADCY10, ADH1B, ADH4, ADH7, ADIPOQ, ADO, AFG3L2, AFM, AGT, AGXT, AHCY, AHNAK, AHSG, AIFM1, AJUBA, AK2, AKR1B1, ALB, ALCAM, ALDH16A1, ALDH1A1, ALDOA, ALDOB, AMBP, AMY1B, ANG, ANPEP, ANXA1, ANXA13, ANXA2, ANXA5, AOX1, APCS, APMAP, APOA1, APOA2, APOA4, APOB, APOC1, APOC2, APOC3, APOC4, APOD, APOE, APOF, APOH, APOL1, APP, ARHGDIA, ARHGDIB, ARPC1B, ARPC2, ARPC3, ARPC5L, ASGR2, ASL, ASS1, ATL3, ATRN, AZGP1, B4GALT1, BANF1, BARD1, BASP1, BCHE, BHMT, BLMH, BLVRB, BSG, BST1, BTD, C10orf120, C18orf63, C1QA, C1QC, C1S, C20orf96, C3, C4BPA, C4BPB, C5, C6, C7, C8A, C8B, C8G, C9, CA1, CA2, CALR, CAND1, CAP1, CAPG, CAPZA1, CAPZB, CASP14, CASP8, CAT, CBR1, CCAR1, CCDC158, CCDC7, CCDC90B, CCIN, CCT3, CD14, CD163, CD248, CD44, CD59, CD5L, CD93, CDC42, CDC5L, CDH13, CDH5, CDHR2, CDIN1, CEACAM7, CEP131, CERT1, CETP, CFAP100, CFAP141, CFH, CFHR1, CFHR2, CFHR3, CFHR4, CFHR5, CFI, CFL1, CFP, CHL1, CHST9, CKM, CLC, CLEC11A, CLEC3B, CLU, CNDP1, CNDP2, COL15A1, COL18A1, COL1A1, COL1A2, COL6A1, COL6A3, COLEC11, COLGALT2, COMP, CORO1A, COTL1, CP, CPB2, CPN1, CPN2, CPS1, CRH, CRIP1, CRP, CRTAC1, CSF1R, CST3, CST7, CSTA, CTSD, CTSG, CTSS, CYCS, DARS1, DBH, DBI, DCD, DCPS, DCX, DCXR, DEFB128, DES, DHTKD1, DIS3L, DNAJC11, DNPEP, DPEP2, DPP4, DSC1, DSG1, DSP, DST, DYNC1H1, DYNLL2, ECM1, EEF1A1, EEF2, EFEMP1, EFHD1, EHD2, EIF3G, EIF4A1, EIF4G1, EIF5AL1, EML6, ENG, ENO1, ENPEP, ENPP2, EPHX1, EPHX2, ERAP1, ERBB3, ERI3, ESD, ESPNL, EXOC6, EZR, F10, F11, F12, F13A1, F13B, F2, F5, F7, F9, FABP5, FAH, FBLN1, FBN1, FBN2, FBP1, FBP2, FCGR3A, FCN2, FCN3, FETUB, FGA, FGB, FGFBP2, FGG, FGL1, FLG, FLG2, FLNA, FN1, FRMPD1, FRY, FSAF1, FSTL1, FUCA2, G3BP2, GALE, GAPDH, GBP6, GC, GCLC, GDA, GDI2, GFI1, GFPT2, GGH, GLIPR2, GLUD1, GMFG, GNAQ, GNB1, GOLM1, GOT1, GOT2, GP1BA, GP5, GPD1, GPI, GPLD1, GPR37, GPT, GPT2, GPX3, GRB10, GRN, GSN, GSR, GSS, GSTO1, GSTP1, H1-3, H2AC1, H2BC18, H6PD, HABP2, HADHA, HAT1, HBB, HBD, HBG1, HDLBP, HEATR1, HEATR5B, HEPH, HEXB, HGFAC, HLA-A, HLA-C, HMGB1, HMGB2, HNRNPA1, HNRNPA2B1, HNRNPA3, HNRNPK, HNRNPU, HP, HPD, HPR, HPRT1, HPX, HRG, HRNR, HSD17B10, HSP90AA1, HSP90AB1, HSP90B1, HSPA4, HSPA5, HSPA8, HSPD1, HSPG2, ICAM1, ICAM3, IDH1, IFIT2, IGF1, IGF2, IGF2R, IGFALS, IGFBP2, IGFBP3, IGFBP4, IGFBP5, IGFBP7, IGLL1, IGLL5, IL18BP, IL1RAP, IL6ST, ILF3, IMPA2, INHBC, IPMK, ITGA1, ITGA2, ITGB1, ITGB2, ITIH1, ITIH2, ITIH3, ITIH4, IZUMO2, JCHAIN, JUP, KCTD1, KDM5B, KIAA0825, KIAA1958, KIF4B, KIT, KLHL22, KLHL6, KLKB1, KNG1, KPLCE, KPRP, KRT1, KRT10, KRT13, KRT14, KRT16, KRT17, KRT2, KRT35, KRT36, KRT5, KRT6A, KRT6B, KRT7, KRT75, KRT77, KRT8, KRT81, KRT9, KRTDAP, L1CAM, L2HGDH, LAMB1, LAMC1, LAMP1, LAMP2, LAP3, LBP, LCAT, LCN2, LCP1, LDHB, LGALS1, LGALS3BP, LMAN2, LMNA, LMNB1, LPA, LRG1, LRP1, LSS, LTA4H, LTBP1, LTF, LUM, LYVE1, LYZ, MAN1A1, MAN1A2, MAN2A1, MAP3K15, MAPK3, MARS1, MASP1, MASP2, MBL2, MCAM, MCM2, MDH1, MEMO1, MINPP1, MMP16, MMP2, MMP9, MMRN1, MOB4, MPO, MRC1, MRC2, MRPL37, MSN, MTCL1, MTPN, MYH9, MYL6, MYLIP, NAMPT, NAP1L1, NASP, NCAM1, NCAPD3, NCLN, NDUFC1, NEB, NID1, NINL, NME1, NPM1, NRCAM, NRP1, NT5C3A, NT5C3B, NUCB1, NUP98, NUTF2, OAF, OGN, OLFM1, ORM1, ORM2, P2RX7, P4HB, PABPC3, PAICS, PAK2, PARK7, PCM1, PCOLCE, PCYOX1, PDCD6, PDE6B, PDIA3, PDS5A, PEBP1, PEPD, PF4V1, PFN1, PGAM1, PGD, PGK1, PGLYRP1, PGLYRP2, PGM1, PHGDH, PI16, PIGO, PIGR, PIK3R2, PKM, PLB1, PLG, PLS1, PLS3, PLTP, PLXDC2, PLXNA1, PNPLA8, PON1, PON3, POP1, POSTN, PPA1, PPBP, PPEF1, PPIA, PPIB, PPP1R12B, PPP1R3F, PPP2R1A, PRAP1, PRCP, PRDX1, PRDX2, PRDX6, PRG4, PRKAR1A, PROC, PROCR, PROS1, PROZ, PRR11, PRSS3, PSMA1, PSMA2, PSMA3, PSMA4, PSMA5, PSMA6, PSMA7, PSMB1, PSMB10, PSMB2, PSMB4, PSMB7, PSMD13, PSPC1, PTGDS, PTK7, PTPRG, PTPRJ, PTPRS, PTX3, PVR, PXYLP1, PYCARD, PYGL, PZP, QSOX1, RAB1A, RAB2B, RAB3D, RAC3, RACK1, RALGPS2, RAN, RAP1B, RAP1GDS1, RARRES2, RB1CC1, RBBP7, RBM14, RBP4, RCN1, REG1A, RETN, RHOC, RIOX2, RNASE1, RNASE4, RO60, RPL10, RPL23, RPL26, RPL3, RPLP0, RPS12, RPS19, RPS3A, RREB1, RRM1, RRP12, S100A11, S100A12, S100A4, S100A6, S100A7, S100A8, S100A9, S100P, SAA1, SAA2, SAA4, SACS, SAE1, SAMHD1, SCGB3A1, SCRIB, SELE, SELENBP1, SELENOP, SELL, SEMA4D, SERPINA1, SERPINA3, SERPINA4, SERPINA5, SERPINA7, SERPINB1, SERPINC1, SERPIND1, SERPINE1, SERPINF1, SERPING1, SETMAR, SF3B3, SFN, SFTPB, SH3BGRL3, SHBG, SLC25A3, SLC25A6, SLC2A1, SLC4A1, SLC4A9, SND1, SOD3, SORD, SPARC, SPARCL1, SPATA31F1, SPP2, SPTB, SPTBN2, SRSF6, SSUH2, ST13, ST3GAL6, ST6GAL1, STAT6, STIM1, STIP1, STXBP5, SUN3, SVEP1, SVOP, SYNCRIP, SYNE2, SYNPO2, TAGLN2, TALDO1, TBC1D13, TBC1D32, TBL1Y, TCEAL9, TDG, TELO2, TF, TFIP11, TFRC, TGFBI, THBS1, THBS4, THOC2, THOP1, THUMPD2, TKT, TKTL1, TLN1, TMEM168, TMEM201, TMSB4X, TNC, TPI1, TPM4, TRPV2, TSHR, TSN, TTN, TTR, TUBA1A, TUBB1, TUBGCP4, TUT4, TXN, TXNDC5, TYMP, UBA1, UBA2, UBA52, UGP2, UNC45A, UNK, UROD, USP17L17, USP34, VAPA, VASP, VCAM1, VCAN, VCL, VIM, VNN1, VSIG4, VTN, VWF, WARS1, WASHC5, WDR1, WDR59, WRAP73, XPO7, YWHAB, YWHAG, YWHAH, YWHAQ, YWHAZ, ZBTB45, ZNF169, ZNF207, ZNF551, ZNF732

Column: 41467_2023_37269_MOESM4_ESM.xlsx-Supplementary_Dataset_4-Gene_Symbol
Genes (807): A1BG, A2M, AASDHPPT, ABCA1, ABCA12, ABCA8, ABCB9, ABCC2, ABI3BP, ACAA1, ACAT2, ACE, ACO1, ACTA1, ACTB, ACTBL2, ACTN1, ACTN4, ACTR10, ACTR2, ACTR3B, ACY1, ADA2, ADARB1, ADCY10, ADH1B, ADH4, ADH7, ADIPOQ, ADO, AFG3L2, AFM, AGT, AGXT, AHCY, AHNAK, AHSG, AIFM1, AJUBA, AK2, AKR1B1, ALB, ALCAM, ALDH16A1, ALDH1A1, ALDOA, ALDOB, AMBP, AMY1B, ANG, ANPEP, ANXA1, ANXA13, ANXA2, ANXA5, AOX1, APCS, APMAP, APOA1, APOA2, APOA4, APOB, APOC1, APOC2, APOC3, APOC4, APOD, APOE, APOF, APOH, APOL1, APOM, APP, ARHGDIA, ARHGDIB, ARPC1B, ARPC2, ARPC3, ARPC5L, ASGR2, ASL, ASS1, ATL3, ATRN, AZGP1, B2M, B4GALT1, BANF1, BARD1, BASP1, BCHE, BHMT, BLMH, BLVRB, BSG, BST1, BTD, C10orf120, C18orf63, C1QA, C1QB, C1QC, C1R, C1RL, C1S, C2, C20orf96, C3, C4A, C4BPA, C4BPB, C5, C6, C7, C8A, C8B, C8G, C9, CA1, CA2, CALR, CAND1, CANX, CAP1, CAPG, CAPZA1, CAPZB, CASP14, CASP8, CAT, CBR1, CCAR1, CCDC158, CCDC33, CCDC7, CCDC90B, CCIN, CCT3, CD14, CD163, CD248, CD44, CD59, CD5L, CD93, CDC42, CDC5L, CDH13, CDH5, CDHR2, CDIN1, CEACAM7, CEP131, CERT1, CES1, CETP, CFAP100, CFAP141, CFB, CFD, CFH, CFHR1, CFHR2, CFHR3, CFHR4, CFHR5, CFI, CFL1, CFP, CHL1, CHST9, CKM, CLC, CLEC11A, CLEC3B, CLU, CNDP1, CNDP2, COL15A1, COL18A1, COL1A1, COL1A2, COL6A1, COL6A3, COLEC11, COLGALT2, COMP, CORO1A, COTL1, CP, CPB2, CPN1, CPN2, CPS1, CRH, CRIP1, CRP, CRTAC1, CSF1R, CST3, CST7, CSTA, CTSB, CTSD, CTSG, CTSS, CYCS, DARS1, DBH, DBI, DCD, DCPS, DCX, DCXR, DEFB128, DES, DHTKD1, DIS3L, DNAJC11, DNPEP, DPEP2, DPP4, DSC1, DSG1, DSP, DST, DYNC1H1, DYNLL2, ECH1, ECM1, EEF1A1, EEF1D, EEF2, EFEMP1, EFHD1, EHD2, EIF3G, EIF4A1, EIF4G1, EIF5AL1, ELANE, EML6, ENG, ENO1, ENPEP, ENPP2, EPHX1, EPHX2, ERAP1, ERBB3, ERI3, ESD, ESPNL, EXOC6, EZR, F10, F11, F12, F13A1, F13B, F2, F5, F7, F9, FABP5, FAH, FBLN1, FBN1, FBN2, FBP1, FBP2, FCGBP, FCGR3A, FCN2, FCN3, FETUB, FGA, FGB, FGFBP2, FGG, FGL1, FLG, FLG2, FLNA, FN1, FRMPD1, FRY, FSAF1, FSTL1, FUCA2, G3BP2, GALE, GAPDH, GBP6, GC, GCLC, GDA, GDI2, GFI1, GFPT2, GGH, GLIPR2, GLUD1, GMFG, GNAQ, GNB1, GOLM1, GOT1, GOT2, GP1BA, GP5, GPD1, GPI, GPLD1, GPR37, GPT, GPT2, GPX3, GRB10, GRN, GSN, GSR, GSS, GSTO1, GSTP1, H1-3, H2AC1, H2BC18, H6PD, HABP2, HADHA, HAT1, HBB, HBD, HBG1, HDLBP, HEATR1, HEATR5B, HEPH, HEXB, HGFAC, HLA-A, HLA-C, HMGB1, HMGB2, HNRNPA1, HNRNPA2B1, HNRNPA3, HNRNPK, HNRNPU, HP, HPD, HPR, HPRT1, HPX, HRG, HRNR, HSD17B10, HSP90AA1, HSP90AB1, HSP90B1, HSPA1B, HSPA4, HSPA5, HSPA8, HSPD1, HSPG2, HYOU1, ICAM1, ICAM3, IDH1, IFIT2, IGF1, IGF2, IGF2R, IGFALS, IGFBP2, IGFBP3, IGFBP4, IGFBP5, IGFBP7, IGLL1, IGLL5, IL18BP, IL1RAP, IL6ST, ILF3, IMPA2, INHBC, INPP5D, IPMK, ITGA1, ITGA2, ITGB1, ITGB2, ITIH1, ITIH2, ITIH3, ITIH4, IZUMO2, JCHAIN, JUP, KBTBD11, KCTD1, KDM5B, KIAA0825, KIAA1958, KIF4B, KIT, KLHL22, KLHL6, KLKB1, KNG1, KPLCE, KPRP, KRT1, KRT10, KRT13, KRT14, KRT16, KRT17, KRT2, KRT23, KRT35, KRT36, KRT5, KRT6A, KRT6B, KRT7, KRT75, KRT77, KRT8, KRT81, KRT9, KRTDAP, L1CAM, L2HGDH, LAMB1, LAMC1, LAMP1, LAMP2, LAP3, LBP, LCAT, LCN2, LCP1, LDHA, LDHB, LGALS1, LGALS3BP, LILRA2, LILRA3, LLGL1, LMAN2, LMNA, LMNB1, LOC102724971, LPA, LRG1, LRP1, LSS, LTA4H, LTBP1, LTF, LUM, LYVE1, LYZ, MAGI1, MAN1A1, MAN1A2, MAN2A1, MAP3K15, MAPK3, MARS1, MASP1, MASP2, MBL2, MCAM, MCM2, MDH1, MEMO1, MIF, MINPP1, MMP16, MMP2, MMP9, MMRN1, MOB4, MPO, MRC1, MRC2, MRPL37, MSN, MST1, MTCL1, MTPN, MYH9, MYL6, MYLIP, NAMPT, NAP1L1, NAPRT, NASP, NCAM1, NCAPD3, NCLN, NDUFC1, NEB, NID1, NINL, NME1, NPM1, NRCAM, NRP1, NT5C3A, NT5C3B, NUCB1, NUP98, NUTF2, OAF, OGN, OLFM1, ORM1, ORM2, P2RX7, P4HB, PABPC3, PAICS, PAK2, PAK6, PARK7, PCM1, PCOLCE, PCYOX1, PDCD6, PDE6B, PDIA3, PDS5A, PEBP1, PEPD, PF4V1, PFN1, PGAM1, PGD, PGK1, PGLYRP1, PGLYRP2, PGM1, PHGDH, PI16, PIGO, PIGR, PIK3R2, PKM, PLB1, PLG, PLS1, PLS3, PLTP, PLXDC2, PLXNA1, PNPLA8, PON1, PON3, POP1, POSTN, PPA1, PPBP, PPEF1, PPIA, PPIB, PPP1R12B, PPP1R3F, PPP2R1A, PRAP1, PRCP, PRDX1, PRDX2, PRDX6, PRG4, PRKAR1A, PROC, PROCR, PROS1, PROZ, PRPF8, PRR11, PRSS1, PRSS3, PRTN3, PSMA1, PSMA2, PSMA3, PSMA4, PSMA5, PSMA6, PSMA7, PSMB1, PSMB10, PSMB2, PSMB3, PSMB4, PSMB7, PSMB8, PSMB9, PSMD13, PSME1, PSME2, PSPC1, PTGDS, PTK7, PTPRG, PTPRJ, PTPRS, PTX3, PVR, PXYLP1, PYCARD, PYGL, PZP, QSOX1, RAB1A, RAB2B, RAB3D, RAC3, RACK1, RALGPS2, RAN, RAP1B, RAP1GDS1, RARRES2, RB1CC1, RBBP7, RBM14, RBP4, RCN1, REG1A, RETN, RHOC, RIOX2, RNASE1, RNASE4, RNH1, RO60, RPL10, RPL23, RPL26, RPL3, RPLP0, RPS12, RPS19, RPS25, RPS3A, RREB1, RRM1, RRP12, S100A11, S100A12, S100A4, S100A6, S100A7, S100A8, S100A9, S100P, SAA1, SAA2, SAA4, SACS, SAE1, SAMHD1, SCGB3A1, SCRIB, SELE, SELENBP1, SELENOP, SELL, SEMA4D, SERPINA1, SERPINA10, SERPINA3, SERPINA4, SERPINA5, SERPINA6, SERPINA7, SERPINB1, SERPINC1, SERPIND1, SERPINE1, SERPINF1, SERPINF2, SERPING1, SETMAR, SF3B3, SFN, SFTPB, SH3BGRL3, SHBG, SIGLEC16, SLC25A3, SLC25A6, SLC2A1, SLC4A1, SLC4A9, SND1, SOD2, SOD3, SORD, SPARC, SPARCL1, SPATA31F1, SPP2, SPTB, SPTBN2, SRSF6, SSUH2, ST13, ST3GAL6, ST6GAL1, STAT6, STIM1, STIP1, STXBP5, SUN3, SVEP1, SVOP, SYNCRIP, SYNE2, SYNPO2, TAGLN2, TALDO1, TBC1D13, TBC1D32, TBCE, TBL1Y, TCEAL9, TDG, TELO2, TF, TFIP11, TFRC, TGFB1, TGFBI, THBS1, THBS4, THOC2, THOP1, THUMPD2, TKT, TKTL1, TLN1, TMEM168, TMEM201, TMSB4X, TNC, TNXB, TPI1, TPM4, TRPV2, TSHR, TSN, TTN, TTR, TUBA1A, TUBB, TUBB1, TUBGCP4, TUT4, TXN, TXNDC5, TYMP, UBA1, UBA2, UBA52, UGP2, UNC45A, UNK, UROD, USP17L17, USP34, VAPA, VASN, VASP, VCAM1, VCAN, VCL, VIM, VNN1, VSIG4, VTN, VWF, WARS1, WASHC5, WDR1, WDR59, WRAP73, XPO7, YWHAB, YWHAE, YWHAG, YWHAH, YWHAQ, YWHAZ, ZBTB45, ZNF169, ZNF207, ZNF551, ZNF732

Column: 41467_2023_37269_MOESM4_ESM.xlsx-Supplementary_Dataset_11-Over_lap
Genes (25): ACTB, AGT, ALB, C9, CD14, CRP, CTSD, FCGBP, HBB, HBD, ITIH2, LBP, MAN1A1, NID1, PGLYRP2, PIGR, PRDX2, RNASE4, SAA1, SERPINA1, SERPINA3, TF, TGFBI, TMSB4X, YWHAZ
